Paper: PMC10874417
Source: Rummagene, which extracts columns of genes from supplementary tables. Genes are given as human symbols even where the study used another organism, and not in the table's order.

Column: 41598_2024_54541_MOESM3_ESM.xlsx-Sheet1-GENE_E1
Genes (773): RASSF2, KATNAL1, LAMC1, BACH1, TSPAN8, PADI3, TMEM86B, EEF2KMT, NTRK2, SASH1, VWA3B, DNAI3, MARCHF1, SH3GL2, CFB, HEPACAM, TSG101, PGCKA1, FAM78B, PPM1H, CCDC178, REEP3, INPP4B, OPCML, SNX18, PTPN11, DST, TEP1, ZNF407, KDM4C, GLRX3, OSTF1, COPS8, F13A1, SEMA3E, TNKS, NAF1, STEAP4, ESRRG, DENND4C, ZFP57, ZNF445, CLDN10, MEGF8, PDZD8, ADAMTS17, SLC24A3, DCLK3, TIAM1, UBE2QL1, MTUS2, C2orf80, NPAS3, GALNT2, TANC2, ZKSCAN2, RFX8, SBF2, XXYLT1, RGS17, FHOD3, TTC29, SCAPER, ERC2, PKD1L2, WWOX, PTCH1, GTF3C6, ASCL5, DBX1, TRPC6, FSTL4, LPAR3, NRIP1, PRKD1, POLR2L, ABCC2, FAM184A, LMX1A, SIGLEC12, MLIP, CPPED1, CCL1, NTSR1, PLCB1, CCDC85A, ACTMAP, SNX19, CADPS2, MALRD1, MBL2, FGGY, TNR, ZBTB20, CAMTA1, SPATA4, ATP6V1G3, CCDC50, SMAD9, POU1F1, IQSEC1, METTL24, DGKH, KLHL1, KRTAP5-5, ERBB4, MRPL37, HAPSTR1, DYRK4, LNX1, THEMIS, SHISAL1, STMN2, MEX3C, NRXN1, CCDC3, MAP1B, ANP32B, RLN2, TMEM192, OTOL1, TARS1, TMEM65, GJA1, SIPA1L1, DAB1, DYSF, LHX2, CNTN5, SYN3, GMDS, DHRS7B, RYR3, SDK1, TBX3, B3GALT5, KIFBP, EML6, F5, FABP4, LRRC4C, RPS6KA2, STK32C, VPS13D, ADH5, UGDH, ITGBL1, MRPL17, MARCHF4, TARP, TSPAN18, SLC6A13, DLK1, RASGEF1B, TANGO6, CYYR1, MTARC1, CASR, CBX6, FBXL17, DNAJC3, SOCS6, PLD5, KLF12, RGMA, DOCK1, FRMD5, NRXN3, NDC80, ATP13A5, NINJ2, CACNA1E, SLC39A14, TGFBR3, IGFN1, PSAT1, PKD2L2, GLT1D1, DAPK2, FHIT, MAPKAPK5, EPHB2, KLK14, EXOC2, GATA3, ADIPOR2, MACIR, CCDC171, TMX4, EPHA5, MVB12A, SLCO5A1, ETV6, ECT2, BNIP2, ATG5, NAV3, GARIN2, FRRS1, PLCG2, FBLN1, NLRP11, ATP9A, EYA1, RAB18, KIF2B, DPF3, C10orf90, AGTR1, SPATA31D1, LRFN5, CGNL1, VAPA, ATP8B4, BEND3, LDHB, TBX4, PTK7, TNFSF18, PSG9, RAD51B, SH3PXD2B, SLCO1B1, SLC22A23, AXIN2, AQP9, SPEN, AGPAT4, PDE10A, NEK11, ZNF609, AGBL4, LIMCH1, RRM2B, UEVLD, PDZRN4, GPHN, ASCC3, GALNTL6, STRN, UBE3C, CASZ1, NOVA2, SHISA9, SORBS1, ZBTB9, COL4A1, HERC5, SPTA1, BEAN1, SRSF11, SH2D4B, CNGB1, TM4SF18, DUSP5, RIMBP2, C5, C3orf70, MTRR, TTC7B, NVL, NLGN2, CXCL13, ATP2B1, CDH8, SLC25A33, TAMM41, NPS, AXDND1, CRBN, FSTL5, NKD1, PPP1R14C, RASSF10, UBE2E2, HNRNPU, ASB7, KCNJ2, PTGER2, HAPLN2, ALK, GPX3, SLC52A3, PLEK2, HSBP1, ACTR3B, PIEZO2, ANXA13, TPK1, ARHGAP26, BCL9, RPRM, RBBP4, MYT1L, PTPRR, FOXL1, FREM1, NNT, DACT1, PTCHD3, S100A11, VPS50, CD151, PCSK6, DIPK2A, MAPK3, SCYL2, PRKCE, TBC1D2B, TENT5A, DHRS4L2, NUPR2, SH3BP4, KRAS, CETP, IL12RB1, WDR41, UBE2D1, NLRP10, LONP2, FAM3B, POU4F3, ZPLD1, TK2, MKRN3, ELOVL7, PRKACG, GADL1, RSPO1, FNDC3B, AEBP2, RPH3A, GTF2E1, DKK3, CPA3, KLF4, PLAT, CNIH3, LHX9, QRFPR, MYT1, MOK, SPOCK1, NRG3, NRL, EGLN2, IPO4, TSPAN9, RGS9, NBAS, MAP3K7CL, FTH1, NEDD4L, NCAM1, PLXNA4, EDN3, CCDC175, SUSD6, PKP4, ATP9B, TBX15, TUFT1, GRAMD1B, CNKSR3, PITPNM3, BTLA, GRK5, IRS2, PRDM2, HTR2A, RGSL1, NRG1, TDRD9, FARS2, LRRC40, MET, SORCS1, CNTN6, PRICKLE2, CACNA2D3, YTHDC2, HOPX, METTL13, ADRA1A, FCER1A, TIGAR, KLRD1, KCNQ3, PLXNA2, HLA-DQB2, GRIP1, NLGN1, CARTPT, EPHX2, EPHB1, ARRB1, MUCL1, SEC11C, SLC17A6, ADARB1, SP100, LPIN2, USP25, RALGAPA2, IFFO2, GPRIN3, UNC5C, MYRFL, CD44, VPS4B, DENND2A, SLC2A10, PHACTR2, TMTC1, PTPRC, C1orf21, RBM24, PLXDC2, PRL, HDDC2, MYOF, CADPS, CHRNA7, PLCXD3, WDR27, EPHA4, LBR, TMEM11, AADACL2, SCD5, RBPMS2, KIF15, PARP2, PKP2, DNMBP, LSM3, SLC24A2, XRCC5, AFF3, HAAO, FUT8, NTF3, OR5AU1, LRRC8B, KCND3, N4BP1, PFKFB3, PAPOLA, CSMD2, USP15, ZNF518B, GFRA1, VGLL3, FEZ2, CHODL, FAM50B, PNP, DSCAM, KCNA1, GRHL2, CAST, ALS2, TIMELESS, GPC6, AJAP1, SHROOM3, NOS1, BCL2L14, GXYLT2, MAP3K21, PCLAF, PAN3, KIF4B, CDH12, BBX, IL21R, ABHD5, FOXI2, SPP2, TRIM10, CXCL8, PTGER3, TTC27, DSCAML1, CRYBG1, DMAC1, IGFBP7, TRAPPC11, HLA-DQB1, GALR1, OR10J1, PUM3, USH2A, PRDM7, GLIS1, NAV2, TRIB1, WRN, JAZF1, NYAP2, ADAMTS14, NRDC, KBTBD6, CHN1, AGAP1, AKAP11, HS3ST2, SERP2, POLR1D, CYP2J2, SLC15A1, TMEM132D, GOLGA7B, VKORC1L1, NR4A1, CLSTN3, ATAD3A, IGF1, UTRN, TRPC7, KCNMB3, ANKRD6, TMCC3, PRKCB, MMD, TGFBR2, SEZ6L, DCPS, SLC5A12, RP1, PCDH9, AGA, RPL6, ADAMTSL1, OTUD4, RIC8B, NDUFAF2, ARHGEF10, TBX18, GFPT2, ANO5, ACACB, CSMD1, PDE11A, IQCJ-SCHIP1, FMNL2, AK3, TDRD3, BMP2, CXCR4, LRMDA, FXYD5, TAP2, BBS9, SGCZ, ZFP36L1, ITGA11, QTRT2, CFAP20DC, PTGIS, INSC, RSPO4, DNM3, SIPA1L2, CNOT6L, MANEA, TMEM116, SDC2, PKP1, OR4C46, TLL1, SLC19A3, RPL22, ADGRB3, KICS2, MBOAT2, AKNAD1, NUDT12, EHD3, COLGALT2, H6PD, MYH11, ZBTB17, SORCS3, RUBCNL, GRIK2, WRNIP1, PHACTR1, SERPINE2, RAPH1, WDR1, ULBP3, CUBN, TRABD2A, MMP16, ACKR3, PIGN, ETAA1, OST4, SPOCK3, TPO, KRTAP5-4, THSD7B, CCDC91, ITGA4, SLC25A21, KCNA10, KCNIP4, RAP1A, C4orf33, PROX1, MIA3, STXBP6, ZMYM1, GALNT13, ITGA1, MOB1A, KCNAB2, PITPNA, CDKAL1, STK39, MROH9, SETBP1, NCAM2, HDAC9, COTL1, ARHGEF37, ENPP6, SNX14, SLCO6A1, NBL1, EBF1, KLHL32, GLI2, MAGI1, FMO2, GDF10, CCDC149, SH3BGR, DNASE1L3, LARGE1, ANXA6, CD80, CPS1, ABCC11, PRKCA, RAB31, CD6, CLIP1, KLB, ROBO1, MED27, ITGA9, OSBPL6, RNF2, SH3BP5L, GIPC1, FBXO33, RGS7, SYT17, TSEN15, PRKACB, JAKMIP1, IFNAR1, VWF, SLC2A12, PDCD6IP, GABRB2, TTC28, TMEM215, MMP7, SSPN, PLEKHG1, OPRM1, RBFOX1, NPHS1, CADM1, R3HCC1, MIA, GRID1, JARID2, PPP3CC, MSI2, CCR6, SMNDC1, NME8, KCNG4, PSD3, DSC1, TMEM240, VPS53, ASIC2, PAG1, EDIL3, MAGI2, BMPR1A, PLA2G4C, FBN2, MYO3B, COG6, MACROD2, OSTM1, ZFP42, ZNF326, EPB41L2, TACR1, OTOF, ROBO2, NT5C2, FADS2, PCSK7, FOXP1, CTNNA2, SUN1, PTPN5, AHI1, PRR16, ATXN1, SLC9A9, HECTD4, CLSTN2, LIPK, KCND2, BCL11A, MNS1, LMNTD1, SPATA16, ADORA1, NCOA2, SERPINB7, CDH13, NAA25, GCNT2, CFAP77, C1orf87, HEATR9, TLE1, HS6ST1, P2RX7, STAG1, DOK6, NFIB, ACVR1, CRABP1, DIABLO, ARMC9, LRRC7, KCNG1, ADARB2, LHX6, IRF8, ARHGAP40, PIWIL3, DRD2, PXDC1, PRIMA1, FARP2, GALNT9, IL18R1, NCKAP5, SHANK2, PDE4D, MDFIC2, DDX10, PEX5, SLC10A2, ETNK1, ABCC4, BORCS5, CEACAM21, DPP6, TP63, ZNF558

Column: 41598_2024_54541_MOESM3_ESM.xlsx-Sheet1-GENE_E2
Genes (318): TESPA1, CD5, ITPR2, HLA-F, CBLN1, CAP2, SCAF8, FUT9, CLRN3, TSEN15, VRK2, AADACL2, TFCP2L1, MBD2, THBS1, CDK15, COPRS, THSD7B, CLDN18, CDH6, AGAP1, ADAMTS9, MLYCD, C12orf42, RASEF, TM4SF1, NTM, LRP1B, SST, NPY1R, LYZL1, INCENP, MAN1A1, ACTN1, NRG3, SGCG, CLU, ADAMTS12, PCDH7, NRN1, CDH5, MLLT3, TMEM114, SPATA16, GYPC, MBD3L1, ENC1, CNTN4, ICOSLG, NEK6, TPTE2, FIBIN, EPM2A, CFAP144, PHACTR3, ATF2, ZNF804B, CHST1, MGAT5, SMYD2, NCEH1, IFT70A, RGS6, FAM107B, ZNF438, RTN1, DSG1, DCC, TMEM132D, KCNK1, KCTD12, GOLGA8K, FOXB1, GABRA6, SOWAHB, SYN2, TLCD3A, IREB2, COG2, DCAF5, VIT, MAP1B, MKX, ZNF280D, KCNA2, GRIN2A, TMX3, ITGA6, CNOT6, FAR2, KCNJ8, HS3ST4, NTNG2, ZNF648, CYP2A6, COL6A3, MSC, ABHD6, USP25, PRP4K, CCL20, AQP4, ANXA5, RRAGC, RGMB, LGR5, ANO2, HNRNPD, TRIP4, STMND1, LRRC7, CTU1, SRARP, RAB18, SLC17A6, APOBEC3A_B, SPOCK1, TCERG1, CORO1A, TYW2, MGMT, HLA-DOB, ARID1B, TXNDC16, ERCC4, GRIA1, LAMC2, GYG1, C11orf87, NCK2, XDH, FGF10, SHISA9, MAGEL2, NUP210, BCAN, CPB1, ARHGAP24, KCNA5, MXI1, USP29, SGCD, SMC3, UNC5B, DRD3, HLA-DQA2, PRAG1, MYOM1, XPNPEP1, NDC1, CDIN1, IPO8, HSF2, PTPRD, NEK7, ASB5, MARCHF4, STOX2, GRP, ZFAT, RND3, NFATC2, ADAMTS1, EPB41L4A, HTR6, CCND1, DAAM1, CLEC19A, KRTAP5-5, GHSR, METTL4, OTP, DLEU7, HACE1, RPL38, DNM3, SPOCK3, TMEM9, HTR1E, HTATIP2, RPS29, NLGN1, SNCAIP, CDH12, SIGLEC6, CXCL6, UBR4, INTU, NAALADL2, CNTN5, ETV6, KCNA10, FMO1, SFPQ, PSMF1, ASAP2, HPGD, PAPOLG, CEP112, MON2, ASXL3, BARX1, NOL10, FSCB, PIP5K1B, SLC15A1, ASPG, MED13L, IFNGR2, ACTL7B, RPF2, NRSN1, IDH1, CBLN2, RAI14, CAAP1, SAMD13, PPP3CC, TMEM263, PLXDC2, PTPRC, FAM187B, UNC5A, CCDC196, CALCR, PPARGC1B, PDE10A, ZNF518B, CST9L, IGSF23, APTX, C6orf52, CHRM3, GABRB3, HDGFL1, DHRS3, RPH3A, PXDC1, SP4, SPSB1, RNASE10, PBX1, PPP1R14C, FOXI2, TRIML2, SGSM1, AKAP11, GPAM, KCNT2, TMPRSS5, PCDH18, BAK1, MRPL36, VPS41, CNTNAP2, ADAMTSL1, GALNT13, HDHD5, OPRM1, SERPINB5, RBM18, FAM124B, FOXK1, HTR1F, ANXA10, FAT3, BARHL2, C1orf87, RARB, CD28, NOVA1, RNASEL, KLHL2, MMP20, NR5A2, BMAL1, CLDN10, FSTL5, PTPN20, DUSP5, PCDH15, CIROZ, HEY1, LMBRD1, TACC1, PCSK5, GPR39, LRRC3B, USP31, PAX3, CEACAM4, TFAM, HPCAL1, OR10J5, KCNN2, KCNE2, CCDC61, AIRIM, TOM1L1, MARCKS, LIPC, DNAJB6, ERBB4, ZNF852, MRGPRX1, FOXP1, SLC17A8, EYA2, LMNTD1, SPINK2, NMBR, PELO, ADGRL2, CNOT6L, TMEM100, SUPT3H, EVA1A, PTGR3

Column: 41598_2024_54541_MOESM3_ESM.xlsx-Sheet1-GENE_Annovar
Genes (561): C1orf21, EGLN2, DAPK2, PCSK6, CNTN6, UNC5C, COL4A1, CGNL1, ACVR1, C3orf70, PLXDC2, TGFBR3, EML6, PSD3, PTPN5, ATP13A5, TLE1, CADPS, KCND3, DST, P2RX7, B3GALT5, ARHGAP40, CDH13, MAP3K7CL, PKP2, LRRC4C, SCN3B, TSLIG1, SLCO1B1, TRABD2A, FBN2, TSPAN18, DYSF, AKNAD1, TMEM86B, ETV6, CETP, RPH3A, RAD51B, PLXNA4, ATP9B, TIAM1, STAG1, AGPAT4, KLRD1, ADIPOR2, NELFE, EPHA5, NRXN3, CCDC3, SSPN, TFAM, GALNT13, PRR16, CAMTA1, FHIT, XRCC5, GALNT9, RIMBP2, HERC5, KCNAB2, NT5C2, DISC1, DYNLRB2, TSPAN8, BEAN1, CASR, KAZN, UGDH, FXYD5, PLCG2, USH2A, GADL1, BARHL2, AXDND1, LRRC8B, GALNT2, TRIM40, IRF8, CRYBG1, SIPA1L2, IGFBP7, ADAMTSL1, DYRK4, EPHB1, ITGBL1, SPOCK1, RFX8, SEZ6L, ARHGEF10, RGS7, SH2D4B, DNAI3, MYOCD, INPP4B, GPC6, ALDH1A2, CCDC178, TSPAN9, KCNG4, RPS6KA2, CSMD2, GALNTL6, BAALC, FCER1A, NLRP11, PTK7, RLN2, C4orf33, BCL2L14, SCYL2, DCLK3, GAS6, ANKRD6, NKD1, COG2, METTL24, SNX19, CNTN5, ANP32B, PXDC1, CCR6, VWF, LRRC7, RASGEF1B, LMNTD1, FADS2, PTGER1, NEDD4L, TET2, DPF3, VWA3B, NAV3, PHACTR1, SRSF5, TUFT1, BEND3, FARP2, SPATA16, HDHD5, CDK15, AGAP1, USP15, SLC17A6, TIMELESS, NLRP10, BACH1, NINJ2, ESRRG, MYRFL, PPP1R14C, TRPC6, MOK, TANGO6, ARHGAP26, TMEM11, AGBL5, ABCC11, DOK6, ADH5, MLIP, CDH12, FAM13B, TANC2, PRKCE, TSEN15, MAPK3, NBAS, RAP1A, LNX1, ATP8B4, PDE4D, MSI2, PRICKLE2, SERP2, LRMDA, DOCK1, CTNNA2, NCAM2, AFF3, HS3ST5, PLCB1, NYAP2, CYYR1, EXOC2, GABRA6, MROH9, NCOA2, NCAM1, PLAT, CD44, CLRN3, C1orf87, NDUFAF2, TBX4, ASCL5, ERBB4, ACACB, BMPR1A, FMNL2, ZNF445, POLR1D, PCDH9, MAGI2, SPTA1, PADI3, NRDC, PKD1L2, TRIP4, OPRM1, KCNIP4, SEMA3E, WDR27, RBMS3, FRY, LRRC40, QTRT2, TMEM132D, GRIP1, XXYLT1, CNGB1, ITGA11, PCK2, SLC22A23, KIFBP, PPP3CC, WDR41, GFRA1, LHX6, ATP9A, PLA2G4C, CNOT6L, MARCHF4, RP1, KCNIP1, SNX14, TTC27, TBX15, NAV2, ARMC9, CSMD1, LRFN5, PTPRR, DSCAML1, KCNMB3, CADPS2, GPRIN3, RPL22, GXYLT2, KIF15, KRTAP5-5, SP100, FRRS1, PIEZO2, TIGAR, C10orf90, NPHS1, FRMD5, CAST, JAKMIP1, PEX5, MYO3B, TEP1, MIA3, SNRPA, WLS, NTF3, SEC11C, RAB31, ANXA6, ALDH1A3, VKORC1L1, RPF2, RYR3, CD151, ADGRB3, ATP2B2, RNF2, GRID1, KLHL32, LBR, KLF12, KBTBD6, PRKCB, TNR, MYOF, TMX4, RGSL1, RRM2B, C5, TMEM192, PITPNA, HEPACAM, TBC1D2B, HEATR9, RBPMS2, KCND2, BBX, SLC24A3, DENND4C, SSBP3, SDC2, BBS9, WRN, KATNAL1, PRIMA1, SPP2, SRSF11, NDC80, PKP4, GPX3, ERP29, PPM1H, IL18R1, EPHB2, OSBPL6, PKP1, PKD1L1, DNMBP, PGCKA1, SOCS6, LIMCH1, RASSF2, GPHN, SLC17A8, KDM4C, RAB18, TMEM116, AHI1, RBFOX1, MARCHF1, MIA, NRG1, CNIH3, CLSTN2, ADARB1, DCAF5, THSD7B, NTRK2, PIWIL3, TBPL1, EPB41L2, TTC7B, ATXN1, PRKCA, ZNF609, HTR6, SLC6A13, NFIB, ADGRL1, MAP1B, VGLL3, SCAPER, EPHX2, PRKACG, DGKH, PRDM7, NAA25, ATP6V1G3, PLCXD3, PARP2, TK2, ITGA4, ABCC2, UBE2QL1, FABP4, AADACL2, NVL, EVA1A, OSTM1, IL21R, GMDS, STK39, HECTD4, PIGN, THEMIS, TTC29, DKK3, EBF1, MTARC1, GRHL2, NR4A1, ERC2, JARID2, DNM3, RNASEL, MBD3L1, TP63, CHODL, EDIL3, NPAS3, GARIN2, CLIP1, STK32C, CUBN, MACROD2, ADARB2, PCSK7, RCAN3, SLC7A14, BOLA3, PHACTR2, SORBS1, SORCS3, PDYN, CADM1, FBLN1, TTC28, AGPS, FSTL5, TGFBR2, KLB, ADAMTS17, MAPKAPK5, TPO, R3HCC1, NTSR1, MYH11, SUN1, MYT1, PAN3, DIABLO, RBBP4, FBXL17, SLC9A9, MKRN3, NOS1, DPP6, ABCC4, PDZRN4, LPAR3, DHRS4L2, CLSTN3, ATAD3A, HAPLN2, FRMD4A, AADAC, WRNIP1, LIPK, COLGALT2, MEGF8, ADAMTS14, MET, MMP16, TNFSF18, BCL9, JAZF1, SPOCK3, ACTN1, SYN3, PSG9, KLHL1, F13A1, SLC39A14, FHOD3, FOXL1, AK3, ZBTB20, PLEKHG1, SCD5, FOXK1, NRXN1, DENND2A, CLDN10, DNAJC3, SLCO5A1, BORCS5, GRK5, TAP2, LONP2, SERPINB7, NME8, MYT1L, SMAD9, KCNA2, MALRD1, TENT5A, DCPS, SLC25A21, PTPRC, FAM184A, RARB, CACNA2D3, S100A11, IPO4, PLEK2, MAGI1, PDE10A, SDK1, PTGER3, WWOX, DHRS7B, NEK11, GHSR, RUBCNL, ATG5, KICS2, IGFN1, OTOF, ITGA9, HDAC9, SLC15A1, SH3BP5L, F5, PAG1, CCDC50, CCDC149, DAB1, TMEM256, CCDC61, DSCAM, PITPNM3, ROBO2, FAM3B, PDE11A, SPSB1, ARRB1, RPL6, ALK, IL12RB1, OPCML, ITGA1, SLC52A3, LMX1A, MVB12A, MYBPH, SGCZ, FGGY, APOBEC3A, ZNF518B, MXI1, BEND5, ELOVL7, ATP2B1, STRN, PTGIS, BTLA, MSANTD2, FOXP1, SLC25A33, MOB1A, ASIC2, ASCC3, CRTAC1, FREM1, TSG101, SBF2, TLCD3A, ANXA13, MTUS2, NCOR2, UEVLD, STOX2, CD80, SASH1, LDHB, ZNF175, CFAP77, SPEN, COTL1
